Paper: PMC12304813
Source: Rummagene, which extracts columns of genes from supplementary tables. Genes are given as human symbols even where the study used another organism, and not in the table's order.

Column: ADHM-14-0.nxml-Table_1-Unnamed_0
Genes (8): COL1A1 SPP1 SPARC MMP13 ALPL DLX5 IBSP RUNX2
